Paper: PMC13491356
Gene lists read by software from the paper's tables and supplementary files (Rummagene). Names were converted to human gene symbols, whatever the organism studied; row order is not kept.

Column: ADVS-9999-e77329-s001.docx-2-FTH1; ADVS-13-e77329-s001.docx-2-FTH1
Genes (5): BCL2, DAB2, GAPDH, GPX4, SLC7A11
